Paper: PMC13690237 (part 1 of 2)
Gene lists read by software from the paper's tables and supplementary files (Rummagene). Names were converted to human gene symbols, whatever the organism studied; row order is not kept.

Column: pone.0359621.s002.xlsx-Sheet1-Supplementary_Table_S2_Potential_targets_of_6PPD-Q_retrieved_from_different_target_prediction_databases
Genes (8): NQO2, CRYZ, DHODH, NQO1, SDHA, SDHB, SQOR, CBR3

Column: pone.0359621.s002.xlsx-Sheet1-Unnamed_1
Genes (15): LNPEP, ERAP1, HEPH, HKDC1, ERAP2, LARS1, CTSK, TAAR1, ANPEP, APAF1, RPS6KB2, SMAD3, MALT1, KCNH3, TDP2

Column: pone.0359621.s002.xlsx-Sheet1-Unnamed_2
Genes (100): CTRB1, KCNJ5, CIT, MAP3K19, FYN, CPT1A, TACR3, GSK3B, CTSB, LCK, ABL1, SIGMAR1, TNNI3K, FGFR1, EIF2AK4, HTR2A, ADORA2A, HCRTR1, CTSS, RIPK2, HTR2B, MAP3K2, CSNK1D, MAOB, MAPK14, PPIA, NR3C1, PIM1, PTGS2, FRK, EPHA6, ADORA1, CTSL, MME, MAP3K20, KIT, RAF1, SLC6A9, ACE, PDE2A, PREP, CACNA1I, CTSK, MC4R, MTNR1B, HTR6, BRAF, MAP2K1, NQO2, AURKC, DRD2, TRPA1, STK10, YES1, HDAC2, FLT3, GPR139, STK35, GPBAR1, ITGAV, GABRA2, ABL2, DDAH1, HTR7, CTSV, DRD4, PDE10A, CNR1, HTR1A, F10, CNR2, PTGER1, CAPN1, PSEN2, TERT, CRHR1, KCNJ6, EPHX2, MAP4K4, NOS2, MAPK8, DDR1, MAP3K3, SLK, MTNR1A, GRM5, HCRTR2, HDAC1, TSPO, BLK, JAK1, LYN, CMA1, FGFR4, MAP3K7, PTK6, CSF1R, RET, FGR, HCK

Column: pone.0359621.s002.xlsx-Sheet1-Unnamed_3
Genes (83): ADRA2B, CA7, PTGES, CA13, NOS3, CES2, ALPL, MAPK10, CDK9, BCL2A1, PGR, CDK2, CXCR2, CTSG, FYN, JAK3, SIRT2, HTR1E, RIPK2, FLT4, PTK2, ALOX5, CES1, RPS6KB1, CTDSP1, JAK2, ABCG2, DRD5, MGLL, PLK1, PTPN1, APP, ACE, CYP3A4, NR2F2, APOBEC3A, GSK3A, CYP1A2, CDK1, CA14, S1PR4, CA5A, CACNA1B, CTSL, PTGS1, NTRK1, SLC6A2, RORA, ALOX15, CNR2, MMP2, DUSP3, SLC6A3, S1PR2, FDPS, PTPRC, CSNK2A1, DYRK1A, PLA2G1B, KDR, CA6, AHR, MIF, CASP9, TAAR1, RET, DNMT1, ANPEP, GPR35, CDC25B, TLR9, METAP2, PLIN5, MCL1, GALR3, PLIN1, MAP2K1, CYP2D6, RELA, PDGFRA, MMP8, SIGMAR1, FOLH1

Column: pone.0359621.s002.xlsx-Sheet1-Unnamed_4; pone.0359621.s004.xlsx-Sheet1-Supplementary_Table_S4_Common_targets_between_6PPD-Q_and_intervertebral_disc_degeneration
Genes (193): SLC6A3, AHR, NOS3, RORA, HCK, PTPRC, CYP1A2, CRHR1, DDAH1, CDC25B, HTR7, GSK3A, S1PR2, KCNJ5, PLA2G1B, CA14, CA13, SIRT2, TERT, PDE2A, ERAP1, MAPK10, PGR, HCRTR1, CACNA1B, CDK2, CASP9, DYRK1A, GRM5, ALOX5, HTR1A, GALR3, CA7, NQO1, FLT4, ABL2, CSNK2A1, CTSV, MC4R, NR3C1, ALPL, YES1, MALT1, SDHA, FDPS, MTNR1A, ABL1, PPIA, CA6, CDK1, CDK9, AURKC, SLC6A2, CAPN1, FOLH1, PSEN2, MAP4K4, CPT1A, RIPK2, RAF1, ACE, MAP2K1, TDP2, MGLL, STK35, ADRA2B, HTR2B, METAP2, CES2, APP, JAK1, HKDC1, ALOX15, HEPH, NTRK1, MAP3K19, MAOB, TSPO, CTRB1, CTSG, CTSK, EIF2AK4, ITGAV, ANPEP, FGFR4, TACR3, FGR, MAPK14, HDAC2, PLIN1, SLC6A9, FLT3, MAP3K2, DRD2, FYN, NQO2, SDHB, LARS1, KDR, HTR6, RELA, PTGS2, TAAR1, DUSP3, CMA1, GPR139, CTDSP1, PTGER1, CXCR2, CBR3, CSF1R, PTGES, PTPN1, DNMT1, MAPK8, NR2F2, CNR1, BLK, ADORA1, BRAF, NOS2, S1PR4, TNNI3K, APAF1, GPBAR1, HTR1E, FRK, PDGFRA, HDAC1, JAK2, EPHA6, CNR2, RPS6KB1, MCL1, TRPA1, CSNK1D, DDR1, TLR9, DHODH, HTR2A, LYN, F10, STK10, MTNR1B, KIT, CACNA1I, PREP, RET, CYP2D6, PTK2, GPR35, GSK3B, CIT, CRYZ, KCNH3, BCL2A1, MME, HCRTR2, APOBEC3A, PTGS1, ABCG2, SLK, RPS6KB2, LNPEP, EPHX2, PTK6, CTSS, PLK1, SMAD3, DRD4, PLIN5, PIM1, MAP3K7, PDE10A, KCNJ6, DRD5, CYP3A4, MMP2, ADORA2A, CES1, MAP3K20, MAP3K3, FGFR1, MIF, CTSL, ERAP2, SIGMAR1, JAK3, GABRA2, CA5A, LCK, CTSB, SQOR

Column: pone.0359621.s003.xlsx-Sheet1-Supplementary_Table_S3_IVDD-associated_genes_retrieved_from_different_disease-related_databases
Genes (274): GUCA1C, DLGAP2, FKBP1A, OBSCN, CST3, TTN, HMCN1, CFHR1, SLMAP, LDB3, MYZAP, C1QTNF5, CASQ2, UNC45B, FKBP1B, MYH7, ANK2, ASH2L, YWHAH, CFI, GUCY2D, ANK3, DSC2, ITGB1BP2, JUP, KCNE1, DLGAP3, GRN, OPN1MW2, ACO2, PRCD, SMN1, SLC6A6, FBXO22, ABCA4, DLG5, PDLIM7, PDE6A, CDR2, NOS1AP, MYOZ1, CSRP1, NR2E3, CACNA1C, CYP4V2, PCDHB13, VAC14, SYNPO2, CACNA1D, DLGAP4, DLG3, DSP, TRIM63, DLGAP1, ATXN3, PDE6C, SRI, FRG1, FBP2, MYOZ2, KCNN2, CAPN3, VCP, JPH1, GUCA1A, VAMP5, ATP2B4, FHOD1, RYR1, SYNC, ACTN3, KRT8, ATP1B1, C3, SCN8A, PGM5, CILP, RAX2, THBS2, CX3CR1, PAK1, VCAN, ATP7B, KY, PITPNM1, KCNJ2, COL11A1, GNGT1, MYL9, DLG2, CAB39, SCN5A, KCNA5, CFHR3, PALLD, SYNPO2L, MYPN, CSRP3, TEAD1, MFRP, XIRP2, ANKRD23, NRAP, GJC1, MMP19, OPN1SW, CXADR, BIN1, CDH2, ATXN7, CASQ1, OPN1LW, OBSL1, BMP10, RYR2, RHO, SLC25A19, PIK3CA, MYH1, KRT19, FLNA, FHL5, PARVB, NEBL, HRC, DLGAP5, DST, GUCA1B, ATP13A2, ATP1A2, C10orf71, TRIM54, PDE10A, C2, PDE6B, OPN1MW3, SLC4A1, CFL2, SLC31A1, S100A1, UBR5, RYR3, BAG3, APOE, ITGB1, RANGRF, PDLIM4, AKAP4, ASPN, PDLIM2, NOS1, DSG2, SMN2, IGFN1, PAX6, GNAT1, CCDC141, MYO18B, FHOD3, FLNC, TARDBP, PLEC, MAPT, PPP1R12B, MYOT, FBXO32, SCN1A, HSPB1, MPP4, FLNB, SLC2A1, RTN2, PNPLA6, DLG4, PDLIM1, GUCY2F, PPP3CB, MPP3, ACTN1, C9, MPP2, DNAJB4, PRKD1, KCNN3, CRYAB, KCNN1, PDLIM3, SIX6, PRICKLE4, FHL3, GRK7, JPH2, SYNPO, CAV3, CAVIN4, RD3, PITPNC1, GRK1, CTNNA1, SCN1B, SCN3B, SORBS2, GJA1, MYH9, P3H2, SLC9A1, ATXN2, FXYD1, FBXL22, MYOZ3, PKP2, DES, FGF13, GLRX3, TMEM65, OPN4, ERCC6, NUP62, PDLIM5, GRK4, PDE6G, SPTBN4, PPP1R12A, FBLN5, STUB1, SPTBN5, MYH6, KCNJ13, NEB, FSCN2, ASB2, ACTN4, SYNE2, GJA5, CFH, GNB1, PPP2R5A, PDE4B, NEXN, PARVA, EFEMP1, CDAN1, PROM1, SLC8A1, FBN2, ANK1, DNAJB6, PRPH2, BEST1, CTNNB1, HOMER1, SCN4B, OPN1MW, POLG, RPGR, CFB, ACTN2, MYL12B, GGPS1, PPP3CA, DISC1, PANK2, FHL2, HTRA1, COL9A3, PDE8B, ARMS2, ZFYVE26, DMD, TCAP, CDR2L, AKAP6, CSRP2, DLG1

Column: pone.0359621.s003.xlsx-Sheet1-Unnamed_1
Genes (1733): SOX10, TIMP3, NUP85, INS, CHST7, MT-ND6, TIGAR, TLR4, SLC39A7, GHR, MMP1, HS2ST1, ZFP30, MSTO1, IL12RB2, BMPR2, TRAPPC3, TRIAP1, POLL, EGF, IL7, MFF, STK11, FSTL1, DIABLO, ERRFI1, NFE2L2, FAS, ALK, EFEMP2, POLI, NKX2-6, LACTB, SLC25A4, TRIM55, CAV1, MYH14, TYMP, MMP9, WFS1, UBXN1, ANAPC2, CHEK2, UNC13D, MT-ND4, WNT5A, ABCC6, ADAMTS17, BNIP3, VEGFD, WSB1, TNRC6A, TET2, TIPIN, TMEM70, PDX1, RYR1, P4HA1, CDCA2, FOXN1, PISD, HEY2, KRT4, CSGALNACT1, ALPI, TWIST1, FEM1B, GLI3, CHD4, XIAP, CTSK, GPC3, TBK1, POLR3A, HIPK2, SAMHD1, PLA2G1B, CHST6, ASB11, PLD1, TUBB4B, SLC10A7, MECP2, SPOCK2, RMND1, GAL, PHF2, KLF5, CSF1, MAGI2, DDX3X, AKR1A1, WNT3A, ADCY5, KCNQ1, LGALS3, CEBPB, KLK3, MTOR, CORO2B, ADAR, CLDN7, SOD1, ESS2, SEMA3D, CD164, SLC7A11, FXR1, ZWILCH, ATM, PAPSS2, SOX5, ERCC6, MED15, MPC2, PTN, ADAT3, ZNF592, COL5A2, PRG4, BCL9, CD79A, DDAH1, SDHD, SULF2, KDM5B, IL37, PSIP1, ACE, AGTR2, PTCH1, CHI3L1, CXCL8, ADAM17, SFRP1, GPER1, MBTPS2, CHAD, PRL, RAP2C, UFD1, RIPK1, PPARGC1A, PDLIM5, MAT1A, EEF1D, GPT, JAK3, DAPK1, NES, PLS3, CLASP1, CCL11, PAX6, MAPK7, SNX3, ENPP4, BGLAP, LOXL2, AAAS, RAG1, SUPT4H1, BTRC, PSEN1, FABP4, ATXN7, PLCB3, MTO1, AHSG, CCL20, CHSY1, TFB2M, KDM7A, NOTCH2, PIGQ, KIF21A, STMN1, KCNB1, CABP2, ACE2, ACAD9, MMP13, GADD45G, SERPINE2, SIRT3, RPA2, PANX3, COQ2, ACTC1, CAPN1, CDKN1A, TMEM53, ERG, IL12A, KLK10, JUND, RBMS3, SDHB, MMP8, ADA, GGCX, KIF22, CNTNAP2, HDAC4, CLCN7, TREX1, SPP1, OTULIN, RNASEH2A, FLNA, ZFPM2, DTL, ENTPD1, SCD, TRIM21, XCL1, IL2, FBLN5, FBP2, NAP1L1, CFC1, MYC, PIGO, MYH9, DLG4, TUBGCP5, NOX4, IL1A, SHROOM3, PSMB9, FGF4, THPO, ATG7, TXNIP, KANSL1, SNU13, KAT6A, IRAK1, LRTOMT, ITGA5, KERA, PIK3C2A, MOV10, NDUFAF5, SKP2, IFNA1, CECR2, RANBP1, PDLIM7, BRD4, PDE6B, FGF17, LRP12, EYA1, POLG, TRIM56, TNFRSF10B, APTX, CCNE1, MOK, AGK, FGF18, PTPRN, DNMT3B, SUV39H2, ENPP1, DOCK8, THBS2, PXYLP1, OPA1, GON7, PDGFB, MTERF1, SLC40A1, WTAP, SPSB2, FOLH1, ERN1, CHRNA3, RAD51, ADA2, IGF1, VCAN, CALCA, KRT8, MT-CYB, NPC1L1, NTF3, DNAJB9, MRPL46, MTFMT, COQ8A, NFAT5, HSPG2, CTBP1, PDSS1, ACAN, GORAB, GSDME, CXCR2, FGF20, ETHE1, LTBP3, DVL1, TAP1, TNFRSF1B, MCAM, RTN4, TRAPPC9, SLC25A1, TAPT1, GCM2, ATG3, SRSF2, NIPA2, IL13, DDB2, OSGEP, PFKP, CEP97, CS, SMARCAL1, GPATCH2L, NOTCH2NLC, FXN, POLG2, HOXB1, MIA, GPC1, BDNF, SUCLA2, CYP2U1, BASP1, IL18, NIPA1, NPY, FOXD3, SACS, DCAF6, CCL2, TP53INP1, AQP5, SIGLEC7, CD68, PAX1, NAIP, FLNC, ADAMTS4, METTL16, SLC6A6, CBX4, ITGAV, SMAD5, CACNA1C, COL6A2, H2BC13, GAMT, JMJD1C, HNF1A, WDR62, PCSK1N, NPTX1, GJA5, DCC, NUP107, TFR2, SMARCA4, PTH1R, ZDHHC8, ISL1, BAG6, SMAD4, DPT, TERT, IGF1R, EIF2AK4, SNAP25, TNFRSF11A, CHRNG, TBX1, MDC1, DNAH8, NLRP12, IL36R, GDF6, SCARF2, TGFA, DROSHA, AR, CCN5, CRP, KDM3A, PINK1, SKA2, TP53, CNR2, TACO1, ACSL1, SCX, U2AF1, LCA5, COMP, PTK2, IL23R, CA12, AAGAB, MYOC, SEMA3C, MAP2K1, SLC29A3, AKR1B1, SIRT6, DSC2, MKS1, CIAO1, GRB2, SHH, CD40LG, CXCL1, FABP1, COQ4, MECOM, ENG, IGFBP4, TNFRSF10D, XPC, LIF, DDB1, ANXA5, ATG4B, GPM6A, FPR1, ST8SIA5, FAF1, KCNN2, MLYCD, FOXP3, TCF7L2, MLXIPL, GALNS, MMP7, IRF3, MT-ND1, STOX1, CDH1, PI4KA, EXTL3, IAPP, MFAP5, TNFRSF6B, NRIP1, PLXNC1, CNTN2, NDUFS1, IGFBP3, TGFB1, CASP3, AKT3, H2BC21, E4F1, GFRA4, FIG4, HDAC9, HLA-DRB1, MSH6, MCM4, PECAM1, HMGN1, DDR1, DDIT4, AGER, BCL2, EZH2, DAP, MUSK, PLAUR, CDKN2A, DGCR2, SOCS3, MIF, MMP19, TRMT2A, IL5, ANGPTL2, EIF4A3, PITRM1, SLC2A9, NRG1, TPM2, CMKLR1, OPRM1, TNFAIP3, MAP3K5, GBX2, ZBTB20, MAG, RETN, MCOLN1, ZNF687, CYP26A1, PPARG, JAG1, PTHLH, KRT19, MYH2, TRPS1, CXCL6, IL13RA2, ATG4A, TCIRG1, RHOA, ALKBH5, PKDCC, IGFBP2, LRRK1, SOX2, IRF7, IKZF1, THAP11, COQ9, GNPTAB, VDAC1, CHST8, HLA-DQB1, CD151, AAMP, CLEC11A, ASB2, PRPF6, FGFR3, PER2, CCN2, CRIPTO, EP300, CSPG4, ACKR3, YTHDF1, FGF22, CDC42, TRPV4, CHST11, PSMA3, AGO1, HRK, TMEM38B, UCHL1, CKM, PIGW, SSBP1, IL17A, COQ6, LCN2, S100B, TAB2, BMP4, LRRC8A, LBX1, NR3C1, TBX20, TRPV6, NEIL1, ATP7A, CETN2, HHAT, LILRB2, LEPR, MGLL, H3-5, TAC3, PTPRC, IL38, GATA6, CCR1, LIG4, ADGRG6, SOS2, KLF10, CXCR6, HRAS, TBX5, DNM2, CHRNA5, FGF10, TAT, HMOX1, FNDC5, COMT, PABPN1, CLDN1, RARRES2, SMURF1, GPI, S100A6, HTRA1, PLA2G2A, EXTL2, GNB1L, MMP2, COG4, IL1RAPL2, INCENP, LEP, TSSK2, FASLG, MT-ND4L, GTF2H1, LTBP1, ELN, ULK1, FRY, BMAL1, NOS3, POMC, FEN1, PHF23, IL1B, BMP7, ANKH, NR4A3, ENAM, MYD88, SHOC2, CDYL, COX5A, PNP, VIM, SFRP2, TFAM, TBX22, MMP26, IL23A, G3BP1, PIEZO1, TWIST2, APOE, SOX9, CSMD1, CDK8, SPOP, GATA3, BECN1, SLC7A4, RNMT, IL1RN, KLHL3, TRMU, CERK, CXCL12, TPRKB, GSDMD, HOXD13, FRS2, SEMA3A, NLRX1, ACVR2A, RTN4R, ADIPOR2, TGDS, NRF1, IKBKG, CDC20, MBD3L5, ERCC2, CALN1, COL10A1, H3C12, MBD2, PRPF4, COL1A2, ADAMTS15, EGLN3, GAP43, RCSD1, BAX, PSMB2, GAS1, MYH3, HHIP, RPL3, TRPV1, PRDM1, RIPPLY2, TRAIP, DOK7, IDUA, FGF2, SNRPN, RPS4Y1, TRPM6, PAX9, RORA, KIAA1217, B3GAT3, CRKL, CSGALNACT2, IQANK1, CAT, TRPA1, APLN, CRTAC1, SOD2, GATA4, EIF3A, CD22, POLR2L, ITGA2, RESP18, COL14A1, HSF1, CLOCK, PTPN11, SGMS2, GATA5, PRPF3, CHI3L2, GUCA1B, STAB2, LOXL3, GSDMC, S100A9, FOXO1, HIF3A, PHKG2, CASP8, COL9A2, DCUN1D2, SMARCA2, CHST15, MAPK1, LAGE3, TEK, PARD3, ASIC2, MRPL40, PCNA, ANKFY1, PHF8, SHOX, DYM, VCAM1, FGF7, DCT, USP11, TSFM, HBP1, DGCR8, WDR4, MMP10, IL32, PTEN, TWNK, MAP3K7, INTS8, ADIPOQ, SLC20A2, MUC1, HSPA5, SNX9, CCL5, PLP1, GTF2B, POU5F1, CFH, SEC24C, ARVCF, CLEC3B, ADSL, CDH13, NHEJ1, GRN, HPD, DEFB1, JUN, RPL14, ASPN, FGF3, FAH, ADAMTS1, CHPF, MAP1LC3A, SDHA, SLC9A3, NBR1, XPO1, CTSD, PAK6, FGF8, HS6ST1, PIEZO2, NOG, GRIN1, PSMF1, TMEM187, FOXI3, LARS2, HSPB2, CSNK1E, MESP2, FBXL4, RREB1, FBXO21, NOTCH3, TBCE, WNT1, DPP6, UVSSA, TIFAB, KLF4, TRIM16, SDC4, VIP, HYAL2, SAA2, RPTOR, DES, FBXW5, SLCO2A1, TLR9, CLEC12A, SPECC1L, AQP3, DERL1, FXR2, NDUFV2, ADCY6, FKBP5, SYVN1, IFIT3, IL36RN, NAE1, CASP1, OLR1, LZTR1, AGO2, PRKN, EFEMP1, CALML6, EPAS1, SLCO5A1, RAB7A, MRE11, CDH2, UBA52, IBSP, COQ8B, AHCY, ATXN1, IRF1, TK2, CAPRIN1, OGG1, LRR1, SESN1, CDK9, HOXB13, ASIC1, TREM2, KRT5, ACO2, EGR1, HIRA, PTGER4, ATP5F1B, NSUN5, OFD1, TANGO2, ARHGAP24, SYNPO, DLL3, MFN1, TTN, TOE1, IMMT, FBN2, TRIM28, MT-ND5, TRAPPC4, NDUFV1, CNMD, GPX4, GPS1, MAP2K2, FLNB, IL2RG, RANBP2, PYGL, HSP90B1, LFNG, TNFSF12, SUCO, DICER1, ARSL, GAS2, GSC2, MAGEA1, RASSF7, LAMA5, MT-ATP6, TGFBR2, RACK1, IL1R1, PRPF31, KAT5, IL10, KMT2D, CORT, DUSP1, DDIT3, SLC19A3, SERPINC1, PKP4, SMAD7, CD4, TNFRSF10A, CA3, ATF5, MEOX1, SCO2, MYH11, SHANK2, TBCK, KIF7, VMA21, AMBN, PUM1, GMPS, CDKN1B, EXT1, FGF21, CRLF1, CST3, TRAF6, USP15, SLC6A3, ASIC3, APLNR, ZNF74, SMURF2, IL18R1, KCTD19, MMP11, VEGFA, LAMB1, BBC3, B4GALT7, TMEM126A, THBS1, ZRSR2, RCC1, CDH4, KLF3, ANGPT2, KDM4A, PTGS1, FADD, MMP3, CALB2, NFATC1, ASXL3, COL6A1, NDUFS2, CCR2, SGPP1, TBX3, SQSTM1, DLL4, DUSP6, ZIC1, SLC2A1, LACC1, ATRIP, SLPI, RETSAT, ZIC5, NR1H4, LRBA, SIAH1, NT5E, MMP16, ERCC3, DCN, AMPD2, GPC6, SESN3, RAD52, LAMP1, EARS2, AMBRA1, VPS28, CKMT2, CCR5, BUD23, ITGAM, BMP2, SUPT5H, SLC26A1, RPL8, KIF20A, PAICS, MANF, EGLN1, CHST5, PITX2, METTL14, MFN2, SHANK3, BAZ1B, PCID2, DMRT2, ADAMTS6, AFG3L2, EFNB2, ARF4, CUL4B, RCAN1, LTBP2, SIN3A, XPA, CREB1, PAX3, CHST14, NFKB1, MMP17, PGBD4, TMEM63A, PMM2, CILP, PARS2, FGF14, PRPF8, RCC2, SOS1, NPHS1, RNF6, ADAMTS14, HCLS1, CAMK4, CACNA1S, SMAD2, TP53RK, TSLP, RUNX2, PDCD4, SUCLG1, CRB2, YAF2, PFKFB2, LMNA, PIK3CA, GDF5, GRM1, ALDH1A2, NDRG2, IL5RA, MT-ND2, GNB5, FAM111A, PDSS2, CSF1R, CHEK1, CXCR3, SNRNP200, BLM, CAND1, CTSL, EIF2AK3, HMX3, FLT1, MMP28, FMR1, HSPD1, TAC1, SLC13A1, ANGPT1, ACTA2, UTY, ITGB1, ADAMTSL1, MKI67, H3C13, ATP5MF, KCTD13, ATF3, TBX6, CTBP2, BMPR1B, DERL2, KEAP1, NAMPT, SAP30, GLMN, RELA, AKT1, ADAMTSL2, WDR5, DGCR6L, IL17B, SMAD6, KCNK2, FUS, ADIPOR1, WRN, NDNF, RRM2B, MT-CO2, FGFR2, SURF1, MYOD1, NTN1, TNFSF11, F9, ATG5, PVALB, SLC5A3, DNM1, MT-CO1, EWSR1, TRAPPC6B, ABLIM1, MT-ND3, NRP2, IHH, WDTC1, DISC1, SKI, CUL4A, ALDH2, FANCL, TCEA3, RUNX1, H3-3B, CD19, COL1A1, NGF, TXNRD2, ITGA11, CALM2, MRTFA, CD27, TUBGCP6, MAPK3, CDT1, CCL3, TTC7A, CHKA, ACTG1, ARID1A, GALR2, FBXO2, CCDC85C, TCEA1, CHSY3, COL11A1, NPR3, ERCC1, MDFI, CD44, MTA2, NOTCH1, CYFIP1, KIF27, SC5D, LMX1B, RAD23B, CAST, B3GALT6, BMP6, PAPSS1, BID, BMP10, STAT1, MATN1, PMS2, DBH, THBS4, CD63, KRT18, CHST3, CD2AP, KDM2A, SEMA3E, SKP1, AIRE, WT1, MGME1, SESN2, GINS2, IL12B, RING1, AQP2, CTNNB1, BCS1L, HAND2, CNNM4, ABAT, KLK4, GDF2, DEF6, PAH, FAM20B, CSF2, WDR81, MAP3K3, COL11A2, ERCC8, TNFRSF1A, CAMK2B, MTNR1B, CLDN11, SRBD1, TRPV2, TFAP2A, RAB40C, SPC25, MKX, ETFDH, CRELD2, RPS6KA1, PNPLA3, MED13L, CHPF2, APOL1, AARS2, SATB1, FOXE3, C1QTNF3, KCNC3, DARS2, HYAL3, EIF3B, DSPP, MPZL1, LSM2, IQCH, PTDSS1, SMAD3, GPRC5A, SMN2, MIA3, IFT57, IL4, TYK2, ACVR1B, CLIP4, IFNG, BPNT2, TGFB2, TICAM1, SLC26A2, FBLN2, ACTN4, ELAVL1, CCNB1, IL6R, MMP14, USP14, NLGN4X, NOS2, RAB33B, MYH10, FGFR1, IL18RAP, SRRM2, FCGR2A, ESR2, KRT7, ADAMTS3, MCCC1, EDN1, NLK, RNASEH2C, STAT3, BTK, GSR, DEFB123, CCL7, SLC31A1, CD24, RAC1, MELK, JAK2, CARM1, PPP1CA, HMGCR, CPOX, IL33R, BTD, ZNF121, PLAU, POLR1A, ATP6V1B1, PLA2G6, BGN, PIWIL4, CD74, CANT1, COL2A1, ATG9A, ADAM10, PPP1CB, CYP3A4, MYLK, ASB3, GRB10, CCL4, ERAP1, ITGA6, SHOX2, WAS, PKD1, TNFRSF11B, ULK2, TFE3, TSPO, IPO9, TUBA8, SOX4, P2RX7, SCN9A, TP53BP1, INF2, LAPTM4A, SIRT2, SPARC, PIGG, IL1R2, RHEB, BIRC5, BUB1, NKX2-5, DGCR6, NGFR, PIM2, LIG3, DONSON, GDF3, RETREG1, PGBD3, IL11RA, KIRREL1, QDPR, NOD2, KDM5A, TFEB, NFKB2, CD34, ZNF704, H3-7, DNASE1L1, SELENOK, EHMT2, TNFSF10, PRKCE, RELN, TYR, ARSJ, DLX3, RPS23, MGP, GREM1, FMOD, TAFAZZIN, PON1, FOXC1, CTSG, MPV17, USP24, SIX1, RPS27A, RBX1, ALPL, CHD7, IFNAR1, UBR3, RPS16, HLA-B, MOG, RAN, APEX1, TNFRSF12A, RPA1, ST13, ADAMTS12, IL6, MYH7, NDN, TRIP11, ABCB1, TGM2, EXTL1, OGN, KCNK1, HGD, TENT5A, TIMP1, RPS6KB1, FBXW7, HES7, SYNJ2BP, PDE4B, FTO, CCL25, ARL8B, YRDC, EGFR, COL9A1, NDUFS4, DKC1, PRKG1, ESR1, SPG7, DRAM1, ITLN1, HAPLN1, SCN10A, NCOA3, PHLPP1, ADAMTS5, HEBP2, PLOD1, COX10, COMMD1, CRELD1, TBX2, HPSE, EBF1, EYS, TRAPPC8, RAPSN, F2RL1, PTGS2, ZNF598, P4HTM, CASP9, ADAM15, MEF2C, AMBP, ATP2B1, GSTZ1, RUVBL1, HEY1, PCYT1A, DRD2, MT-CO3, GPX8, SP3, PENK, MED1, FAM20A, RORC, AMELX, NCAM1, TRAPPC11, TRIB1, DLX5, TNMD, PIWIL1, OPA3, CXCL16, ACP5, POSTN, MAT2A, ATF4, PPP2R2B, IGFBP5, DNA2, NTRK1, FASN, SLC19A2, FOXC2, LUM, NDUFB8, NCOA4, XRCC1, ELOA, TCEA2, GRIA1, TLR2, LTA, ACVR1, ZEB1, DGUOK, TAP2, SIRT1, UBE2D3, FGF23, MYH6, MAP3K9, JAK1, WIPI1, TRAPPC2, THBD, TIMP2, CNTN4, CHAF1A, ITGBL1, FAT4, NUP133, RFWD3, NRXN1, TUG1, CD36, GFAP, EPHA4, GP1BB, ERAP2, SRGN, AKT2, GLB1, COL5A1, CHD8, MBL2, CACNA1A, ADAMTS7, ECHS1, NPHS2, ATXN10, FOXF1, IL2RA, STING1, GLI1, IL17RA, B2M, CRLF2, KDM2B, NEFL, NR2E1, NRAS, FN1, ERBB2, PARP1, MAP1LC3B, NLRP3, NODAL, SCRN2, FANCC, NUDT1, FCGR3A, POM121, NFKBIA, TRAPPC10, ZIC3, METTL3, SLC2A3, S1PR2, PLCE1, PDGFRA, FOXO6, AQP1, PLOD3, NOL4L, LIMK1, KPNA1, LRP4, PHIP, EXT2, CKMT1B, SP1, RNASEH2B, MT-ATP8, STC2, DNM1L, CORIN, COL6A3, TNNC2, PDIA4, MET, HIF1A, WWP2, YY1AP1, ITGA1, CXCL10, ZAP70, RBM14, MTRFR, COX15, TRAPPC1, YTHDF2, ZMPSTE24, HYAL1, GZF1, ICAM1, PCSK9, CAPN2, ALB, GPNMB, MC1R, XYLT2, GDNF, CLTCL1, SLC39A4, H3-4, RARS2, SDHAF1, MATN3, ACVR2B, PTH, RPL15, COPS8, TBXT, GSK3A, PHOX2A, ATP6V0E1, SULF1, TNF, NF1, BHLHE40, SOSTDC1, HMGB1, MAPK14, PHF6, ADH1B, CYCS, MAPK8, SNAP29, LPCAT1, CBS, MTMR7, MFGE8, WDR73, CCR6, CLEC3A, SEPTIN5, FBXL15, TGFBR1, CHST12, GRWD1, APOA4, SP7, AMELY, NUP62, CXCR4, LRPPRC, P4HA3, USP9X, FOS, PNPT1, ARID2, LRRK2, E2F1, NR4A1, COL4A3, SLC6A4, PRODH, FRMPD1, CGAS, CD8A, TRAPPC12, SSTR3, CXCR1, SFRP4, NTRK2, COL3A1, SLC35D1, MINK1, WWTR1, LGALS1, BCL2L11, YAP1, ROCK1, NPPC, HP, RPSA, GSK3B, GSN, TLR3, TGFB3, ZNF804A, VDR, TBX4, EMP1, FBN1, CCND1, GPX7, PRKAA2, COL9A3, RPS3, TCEAL2, IL4R, XYLT1, CASR, PHF24, PAPPA, MSX2, HGF, UBE3A, FOXG1, ADAM8, HSPA8, NMT1, DVL3, FBLN1, ENDOV, SLC20A1, MAML1, TRPC6, HSPA1A, EHMT1, LIG1, GAD1, HMX1, MSX1, PPIH, CLDN5, PRTN3, ORC1, CKB, CENPP, ANGPTL8, GCH1, TNFAIP6, TUBB3, CXCL9, LY96, ELOA2, LAMP2, IL21, ANGPTL4, SLC2A10, SPON2, POLR2A, SCO1, IL15, PRDX2, PEX1, WIF1, HPSE2, HSPB1, BRD7, MADD, ITCH, IGFBP6, FOXO3
